Gene lists read by software from the paper's tables and supplementary files (Rummagene). Names were converted to human gene symbols, whatever the organism studied; row order is not kept.

Genes (295): ABL1, ABL2, ACVR1, ACVR1B, ACVR2A, ACVR2B, ACVRL1, AKT1, AKT2, AKT3, ALK, AURKA, AURKB, AURKC, AXL, BLK, BMPR1A, BMX, BRAF, BRSK1, BRSK2, BTK, BUB1B, CAMK1D, CAMK2A, CAMK2B, CAMK2D, CAMK2G, CAMK4, CAMKK1, CAMKK2, CDC42BPA, CDC42BPB, CHEK1, CHEK2, CHUK, CLK1, CLK2, CLK3, CLK4, CSF1R, CSK, CSNK1A1, CSNK1D, CSNK1E, CSNK1G1, CSNK1G2, CSNK1G3, CSNK2A1, CSNK2A2, DAPK1, DAPK2, DAPK3, DCLK2, DDR2, DMPK, DSTYK, DYRK1A, DYRK1B, DYRK2, DYRK3, DYRK4, EEF2K, EGFR, EIF2AK1, EIF2AK2, EIF2AK3, EPHA1, EPHA2, EPHA3, EPHA4, EPHA5, EPHA6, EPHA7, EPHA8, EPHB1, EPHB2, EPHB3, EPHB4, ERBB2, ERBB4, FER, FES, FGFR1, FGFR2, FGFR3, FGFR4, FGR, FLT1, FLT3, FLT4, FRK, FYN, GCK, GRK2, GRK3, GRK4, GRK5, GRK6, GRK7, GSK3A, GSK3B, HASPIN, HCK, HIPK1, HIPK2, HIPK3, HIPK4, IGF1R, IKBKB, IKBKE, INSR, INSRR, IRAK1, IRAK4, ITK, JAK1, JAK2, JAK3, KDR, KIT, LCK, LIMK1, LIMK2, LRRK2, LTK, LYN, MAP2K1, MAP2K2, MAP2K4, MAP2K5, MAP2K6, MAP2K7, MAP3K1, MAP3K10, MAP3K11, MAP3K14, MAP3K2, MAP3K20, MAP3K21, MAP3K3, MAP3K5, MAP3K7, MAP3K8, MAP3K9, MAP4K4, MAP4K5, MAPK1, MAPK10, MAPK11, MAPK12, MAPK13, MAPK14, MAPK15, MAPK3, MAPK8, MAPK9, MAPKAPK2, MAPKAPK3, MAPKAPK5, MARK1, MARK2, MARK3, MARK4, MATK, MELK, MERTK, MET, MINK1, MKNK1, MKNK2, MST1R, MTOR, MUSK, MYLK, MYLK2, MYLK3, NEK1, NEK11, NEK2, NEK3, NEK4, NEK6, NEK7, NEK9, NLK, NTRK1, NTRK2, NTRK3, NUAK1, NUAK2, PAK1, PAK2, PAK3, PAK4, PAK5, PAK6, PASK, PBK, PDGFRA, PDGFRB, PDK1, PHKG1, PHKG2, PIM1, PIM2, PIM3, PKMYT1, PKN1, PKN2, PKN3, PLK1, PLK2, PLK3, PLK4, PRKAA1, PRKACA, PRKCA, PRKCD, PRKCE, PRKCG, PRKCH, PRKCI, PRKCQ, PRKCZ, PRKD1, PRKD2, PRKD3, PRKDC, PRKG1, PRKG2, PRKX, PTK2, PTK2B, PTK6, RAF1, RET, RIPK2, ROCK1, ROCK2, ROS1, RPS6KA1, RPS6KA2, RPS6KA3, RPS6KA4, RPS6KA5, RPS6KA6, RPS6KB1, RPS6KB2, SGK1, SGK2, SGK3, SIK1, SIK2, SLK, SRC, SRMS, SRPK1, SRPK2, SRPK3, STK16, STK17A, STK24, STK25, STK26, STK3, STK33, STK39, STK4, SYK, TAOK2, TAOK3, TBK1, TEC, TEK, TGFBR2, TLK1, TLK2, TNK2, TSSK1B, TSSK2, TTBK1, TTBK2, TTK, TXK, TYK2, TYRO3, VRK1, VRK2, WEE1, WNK1, WNK2, WNK3, YES1, ZAP70
Column: JBM4-3-na-s005.docx-1-Kinase
Caption: peripheral blood of FOP patients diagnosed with the FOP classical variant (see Supplementary Table **S1**)  Table S1. Clinical aspects of ECFCs donors participating in this study. Table S2: Proqinase Kinase profiling for OD36 and OD52. Table S3. Solubility and metabolic clearance of selected macrocyclic inhibitors. Table S4: Diffraction data collection and refinement statistics  Click here for additional data file

Paper: PMC6874179
